Source: Rummagene, which extracts columns of genes from supplementary tables. Genes are given as human symbols even where the study used another organism, and not in the table's order.

Genes (1921): VDAC3 TLCD4 FCHO2 CNST STK10 EHBP1 RASA2 BRWD1 DPY19L2 RHOT1 IGF2R IBTK WDR49 EEF1AKMT1 ITGA9 EHF C3 PDS5B CEP70 MYH10 SCAPER PLIN4 HAS3 TNFRSF10A QRICH1 SYNE1 NCLN HNRNPM STXBP3 EPHB2 RAD51B DNAJC1 MAP2K4 ZFHX4 MKLN1 AMOTL1 HNRNPLL AHRR ERN1 PELI2 KRT17 CLMB CLPX FARP1 NFATC3 HIF3A DAP3 SULF2 FBXW11 TCEA2 RPS12 COL4A2 CAMSAP2 ACTR3 CCDC80 ZNF148 SRP72 CCM2 ETFA CDC25B RCL1 CLBA1 KANK1 ATP2C1 TOP1MT MYO19 CIRBP PLEKHM3 PIAS2 ATP5F1C ITPKC PSD3 FAM120A TC2N GPC1 SERPINB3 COL7A1 PTPN12 BNC2 TRIP12 SNX14 CYP2C18 SELENOP FNBP1 CYP24A1 SIRT5 CALCOCO1 MAN2A1 ZSCAN26 TMEM267 SDCCAG8 STK40 GRIA3 CSTB CLIP2 TMEM87A NFIB TTC39C ZCWPW2 NR3C2 INTS6L KLHDC1 USP22 FUT3 PLS3 TMEM245 SEMA3C EGFLAM CLU PHC3 UBE2K SCD CBX7 KDM8 DUSP2 GML MUC1 EVC2 ACER2 RANBP9 MAGI2 RABGAP1 USP34 RAPGEF5 MAB21L4 IFI6 TASP1 TDRD3 SASH1 HECTD2 FOXK1 RREB1 RAB11FIP1 SPECC1L NCEH1 LAMA2 SENP2 ZNF623 ATP7A MORC3 DMPK CTDP1 FOXN3 CHD7 ADAM33 FGFR1 PRMT2 C1orf116 DAZAP2 PLK3 ARPIN-AP3S2 STAT2 ATXN7 CCDC7 CLASP1 NAV1 SLCO1A2 SCNN1B DGKD CLASP2 PFKFB3 PCDH1 RSF1 MMP14 HPS5 SLC25A32 HAGH ARID4A HAP1 ZNF516 SUCO PHYHD1 DESI2 TIMMDC1 PROCR SPATA6 TAGLN KCTD3 PHLDA1 DEF6 METTL8 HIBCH CHN1 GSAP DLG3 CCNYL1 NCCRP1 PTPRA PSME3IP1 GOLPH3 NEK7 A2ML1 ZNF875 FLNA NDUFAF6 SYNRG ZC3H7A PXDN PADI1 PARD3B SYTL3 ORC4 FADD CAMK2G IFT38 PHF14 SLC35F3 PLEKHG4 ITFG2 PDHX CRABP2 CORO1C DYRK1A S100A8 INKA2 FUT6 RSRC1 DES THBS2 MAP4K4 GPBP1L1 FCGBP COL1A2 GPRIN1 DNAI4 PEX3 LIPH SWT1 SIK3 SUCLG2 PHYHIP CHLSN HTT MYH9 RAI14 TBCK PPIG HK2 ZNF185 GNB1 NCOA3 SLC25A24 TMOD3 HCN1 UXS1 CPEB3 AFF4 RIMS1 MAP3K1 RSBN1L PLEKHM2 KRT1 SHISAL2A FUNDC1 FAM3B DCUN1D4 NEK4 DSP B4GALNT3 LARP1B SYNPO2 RAB7A MFSD12 USP6NL TRPA1 HSPE1 GRIN1 CEP43 SLC37A1 DGKG LANCL2 SMOC2 FILIP1L MSRB3 FOS COL22A1 SLC7A5 CLDN14 LTBR BZW2 FERMT1 TYW1 USP42 ACTN4 DEK ZBTB20 GPC6 MALL JAG2 FSIP2 PLEC TSC22D3 CLEC4A YWHAG CACNB2 IL11 UBAC2 ADAMTS9 BTBD10 BICDL2 AVL9 CARD11 HYCC1 C7 CHTF18 PSMD9 SMYD3 MYO1E RNF4 ARMC10 NPAS3 EPPK1 RASSF8 SLC2A5 SEC31A EEF2K MCTP1 OAT PRSS27 PODXL2 EIF1 TPD52L1 ABCC1 MSN RAB31 N4BP3 TGM1 CXCL12 BUD23 HES2 EIF4E3 MPP7 AFG3L2 PPA2 KLF2 ME2 OASL MANBA FN1 PAQR4 BOC TTC5 E2F3 CSMD2 YWHAE MGLL TMPRSS2 ATP6V1H INF2 ADAR CAPN1 LCAT LONP2 CHD2 TJP3 SLC25A16 NCALD ST3GAL1 PNRC1 JARID2 TGM3 ZNF382 TBCD HOPX GIGYF2 ADAMTS16 LMF1 CYFIP1 FBLN1 CERCAM PEAK1 SMURF1 ECE1 RAB1A RBM27 AQP1 KLHL27 CAMLG NFYB ZNF430 PTPDC1 THSD4 GJA1 HMG20A MAZ SNX13 IFNGR2 STRN3 SEPTIN6 RNF138 SFMBT2 NEMF CRYBG3 PIGN AGAP1 PAG1 CITED2 ASAP1 CNGB3 RTF1 AEBP1 TPM1 KRT75 HSPB8 MDGA1 KPNA2 IL20RB PLCD4 STK3 UBR2 ZFP36L2 DISC1 B3GNT3 UPP1 CRCT1 CCDC66 PGD TRAPPC6B SOX13 TRPC6 KCNN2 MID2 COL3A1 PEDS1-UBE2V1 KREMEN1 FADS3 FGD4 KAT8 PXN HROB KLHL8 WWTR1 TBC1D1 FBXL18 RBM5 ZCCHC2 GK NEO1 MTMR2 AGRN FGGY SIAH1 ZNF146 TXNIP LUZP1 ROR1 MCM7 PLAUR YPEL2 F13A1 POU6F2 BBS9 ATAD2B ENDOU ATP23 MRPS28 NECTIN4 NUBPL RDH12 PAPOLA SLC2A13 NFX1 KSR1 CHST2 IKBIP OCLN SENP6 TSC22D2 EGFR RTKN SLC15A4 VMP1 SLC5A3 CAMSAP1 MRGBP COL21A1 GSN ZNF569 PAX9 MAOB IRF9 DOT1L CCZ1B PIGB NPAS2 DNM1 SLC43A1 PIK3CD NUP43 EMB ARHGAP10 DOCK1 MUC5B VAV2 MTM1 FNTA USP4 CEP85L ZNF626 SEC63 ARPC1B P3H2 CDH3 CASP14 TRIO OXR1 SEC22A RANBP17 KATNAL1 FAM117B LPAR1 PTK2 STMN1 CEP72 SOS2 PLK1 RMDN3 SCN7A L3MBTL4 VPS13D SETD2 TSR1 MBNL1 SUPT20H ELF2 AHNAK CANX ID4 BCO2 CASZ1 GRK3 FGFBP1 PSMD5 HERC4 CTNNBL1 SEMA5A MMUT NR2F2 PARP9 PTPRM PTK6 ATM DUOX1 DROSHA SKAP2 ZFX IFI35 ATF6 FNDC3B HK3 KBTBD2 RPS6KB1 RANBP2 TACC1 SPTSSA ILKAP XRN2 EXOSC1 CPNE3 SYT7 SCEL COL6A3 MAPK3 UBQLN1 TPP2 PTPRF PIP4K2A CRPPA EPB41L4A RGS5 CRIM1 NTRK2 RASAL2 SBSN PPP1R14C COMMD1 MSANTD3-TMEFF1 ADH1B ABCA8 PI4KB MAL NAALADL2 DPYSL3 NNT MB NKAP PPM1D MICAL2 SCLT1 AMD1 CREB5 RMND5B ADAMTS12 PYGM CLCA4 CSTA LRRFIP2 POLR3C GRHL1 SLC8A1 ZNF420 ANXA2 P3H3 MROH1 ARHGEF19 ANKHD1-EIF4EBP3 DDX50 RCN3 CCT6A NBEAL2 ELP3 RDX ANK3 ITPR3 NCOA2 PRKDC ANXA11 SGPL1 CERS6 JPH2 NUP98 WDPCP TBCEL SMO MIER1 OAS2 AASS EIF3B IL34 ANKAR GLTP AUTS2 DHX35 SOX6 ABLIM3 TARS2 NDUFS1 TTC33 PKP4 LACTB2 RBM6 VASP ELMO1 TMEM79 IKZF2 SEPHS2 KIF16B ZNF93 S100A14 MAN1A2 HMGCL GPHN TCEA1 SPHK1 NUDCD3 TRIM2 AKAP6 FER1L6 LAGE3 SLTM KDM1A ENTPD7 GBP6 CEBPB ELF3 XAF1 SYNM PDLIM5 CD276 ARHGAP32 SH3GLB2 BBX TESK2 CYC1 ATP1A2 H2BC26 CTC1 AGGF1 MAD1L1 RALGAPA1 CDK6 RNF10 PUM1 CFAP251 IFT46 RPS6KA4 NBAS BCL11B GLIS2 RAB2A ADAMTS14 MMP2 SLC25A26 ADGRD1 KLF15 VPS35 CLK1 TMCC1 ADAP1 FER MTMR1 SIPA1L3 SSBP2 ARHGEF12 ERBB2 TOLLIP ATP6V0A1 CAST FNDC3A KITLG GULP1 ABCA13 ARHGEF7 ZCCHC4 GHR TGFBI NDST1 USP1 IL1RN VPS13A DSG3 AEBP2 ANKH MMP17 LRCH1 PKP1 VIT SPAG9 DAAM1 GON4L TMEM40 COL12A1 IGF2BP1 YY1 PLA2G4A APOOL SH2D4A CCDC126 ZNF383 LIFR CHD6 GALK2 LMO7 CSNK1G3 APBB1IP MEIS1 AFF1 PIK3C2A PRDM2 HELZ2 ATP9B ACLY GALNT17 MRPL3 PPFIBP2 PRAG1 TNS4 STK39 ARHGEF3 PLPP2 MARK3 TMEM138 TNFAIP3 CTNNBIP1 HIP1 SMARCC1 LAMB3 PPP1R13B PCSK9 FAM228B MYOF ZNF91 PEBP1 PNISR THBS1 ATP11B MAST4 EPHX2 PDE1C PTPRZ1 ITPRID2 RNF223 CNOT6L RPAP2 FBXL6 ERC1 CEACAM5 NCAPD2 METTL6 ZNF827 RIPK1 AFTPH CLMP DLG1 NLGN2 FRMD4A IVL PER3 CNOT7 EFCC1 REPS1 C6orf132 SNRPN TMEM116 GPBP1 SRSF5 EXT1 TUBB3 PER2 FGFR2 SCAF8 OSBPL3 PRICKLE2 PLA2G4E RAD54L2 DYNLL2 NR1D1 RUNX1 ELFN1 RBM4 FASTKD4 CEP57 STARD9 IGFBP5 ADCY5 UBR1 CYP4Z1 ADA MYO5B TTYH3 DNAAF5 MAP7 KPNA5 CAPN14 TM4SF19 MYO18A TRIM29 VKORC1 PRSS12 LEMD1 TPCN1 ADPGK BST2 EZH1 ZBTB44 NCOA7 GRHL3 CLSTN1 INTS7 SEMA3D CNFN CPVL TAF1 KCNJ12 DNAJC16 USP33 RBP1 ANXA6 CFD ZNF462 CUL2 SLC2A1 GSK3B TFPI TMC4 H1-1 ATP11C ABLIM1 SHC1 ITGA11 ITGB8 PRUNE1 BCLAF1 KIDINS220 PLEKHH3 TSLIG1 AGFG2 PDGFRB AGBL4 BPTF HOOK3 BCAM PLOD3 ARTN CCNF ILRUN ZFY RPS6KC1 ANXA1 HMGCS1 UBAP2 BOP1 STAM SLCO1B3 NPHP4 TNS3 SULT2B1 YEATS2 NEBL ZNRF2 HIPK2 DDX3Y ARHGAP6 KRT6A IL1RAPL2 CGNL1 STXBP4 WDR83 PCSK7 ARHGAP12 VCPIP1 WDR59 RNF11 PTMA CSRP1 KRT15 CPT1A HECTD4 CRNN ERMARD COL4A5 PRDM4 TMPRSS11A MORN2 VPS13C SEPTIN7 CCDC158 PYHIN1 CBR4 TTC34 ITGAL RPS4Y1 GNAI2 ZNF362 KDM5D SORT1 BPIFB2 VPS53 HSPA5 FSCN1 ZFAND6 SORBS3 ADAMTS7 RASL12 KDM4C ZNF652 LMNB2 MCF2L USP7 LPCAT1 RPH3AL BOK PLEKHA8 RPL37A FAM13B PTN TANC1 MGAT5 FOXP1 COLGALT1 SKAP1 CARF MEIS3 CCDC30 CES2 ZZEF1 SEPTIN10 GSPT1 PLCB4 PTHLH PPM1B DUS1L PCCA CDH23 SMOX PIAS1 PRKAR1B PHLDB2 PCDH7 GRHL2 PDLIM3 LRMDA KRT16 CYP26B1 BMPR2 MAPRE2 EPB41L5 CD200R1 PLOD1 CPLANE1 HABP4 HUWE1 VSIG10L KHDC4 PEF1 RSL1D1 TRAPPC9 SPON2 SEC24B CSNK1G1 ATP9A DIAPH1 CNTRL CDC42BPB ZNF706 GRB10 TTC28 PIMREG CLEC16A HMGA2 ACTN1 GCLC SH3BP5 DGKH NANOS1 PTPN22 AMY2B RBM23 SERPINE1 SYNE2 LMBR1 VCAN TPM2 ANXA9 NFIX KRT78 CNN1 INPP5B GAS7 TBL1XR1 MCL1 PARVA CYP4B1 PIEZO1 RNF216 ESYT2 RAPGEFL1 ADAMTS2 SGCA RNF146 JCHAIN VAPB VCL DLG2 BLNK WARS1 VXN ETF1 GGT6 SYCP2 FAM114A2 TMEM181 CEP128 TBC1D5 RGPD8 EIF3I ALDH3A2 BRMS1L CNKSR3 ZNF585B CNPPD1 PHKB RPS6KA3 ARPC2 ZFP36 TSN CLNS1A KIAA1549L NDRG2 TNRC6C REPS2 APP SRGAP1 ANTXR2 DRAM1 RECQL4 OGG1 XYLT1 VPS13B CCDC134 LRP8 PPP2CB DENND2A ST6GALNAC6 SLC7A2 COL14A1 EPB41L2 PTGS1 G6PD CTSB ACOX3 EHD3 HSP90AA1 SCNN1A CDK5RAP2 PCSK5 C9 MAPK4 CRBN MACC1 ECM1 CAV2 GAPVD1 HAUS5 EPRS1 ARL1 PPP4R1 PLAU RBBP7 EPHA6 OSBPL1A SUMF1 STMN3 TRAK1 SCHIP1 CTSV SVIL ADARB1 RASAL1 FOCAD CEP192 FBXO7 RARS1 DNAAF2 SAMD8 LTF SH3BGRL2 HR CLDN7 LARGE1 TBC1D23 EIF2B3 SERPINH1 AFAP1 CWC27 PLXNA2 FBLIM1 PHACTR4 HS6ST2 SDK1 STC2 KDM6B FTO TOM1L2 AKR1C3 TTLL1 TRIP13 DDX56 FIP1L1 GSDME ZHX3 COL17A1 MFSD8 CYP11B1 HIF1A POLR2C MYO9A AP2M1 RBM39 LNPK DLG5 TONSL AKR1B1 DENND4C MYO10 MAGEA2 TM7SF3 ASH2L HECTD1 CCDC91 HNRNPA1L2 HADHB MACF1 TTC7B RYR2 NKAIN3 FHL1 NOTCH2 PRUNE2 DLAT HIPK3 ARHGEF28 DBP INTU DOP1B ANKRD35 RCAN2 TNFRSF19 CDC42SE1 PAN3 FLNC FNBP4 S100A16 N4BP2L2 ATOSA KLHL13 ANAPC2 GANAB RELCH GLI3 PDE7B CTSD KLK11 ZNF687 ARHGEF6 POFUT1 ZBTB16 HOMER3 BRF1 LARP4 COX5A EGR1 SEPTIN11 ATP5MF-PTCD1 ZNF346 RPA1 ZC3H14 ZNF250 CBS SIX4 KRT13 MXD1 TMEM131L WNT5A PTPN13 AXL NBEAL1 HOXD10 FAF1 TMEM59 HDAC9 ACACB EIF3K AOPEP MYL9 SORBS1 SANBR ART4 TP53BP1 DACT3 AKR1B10 GFRA1 RHBDD1 CDCA5 GNB4 COL16A1 SERINC2 SCARA5 KCMF1 DPF1 SPG21 HDAC5 TCOF1 ZNF841 EIF2AK1 UTRN TUT7 ODC1 LDLRAD3 OAS3 PAIP2B SEC11A FANCC ITCH PTP4A2 TRNP1 RANBP3 PMEPA1 GNA12 NIBAN2 COL8A1 ARFGEF2 GFM2 STX6 PRMT5 ACTG2 USPL1 EIF4A2 ALOX12 KIAA1217 ARSJ ARHGEF10L TNC SACK1A CA2 MYO1D TGFBR3 RYK ANO1 EVL ERBB3 PC RHOBTB3 RPS6KA5 MARK4 CAPRIN1 MROH2B ZNF793 DCAF4 METTL3 COL27A1 PTGIS SUZ12 BGN SPRR3 PDE7A REEP3 MC1R PMM1 SLC38A1 LPP TUBA1B BMP1 AZGP1 RFX7 CCDC149 LYN SMARCA5 SCYL2 FAM53B DENND1B ANKRD12 APMAP FNIP1 CAMK1 FAT1 SSH2 MMP11 SRPK2 DTNA ZEB1 MSH3 GPT2 ABCA5 ANO2 PLXNB1 ANKS1B SEZ6L2 SHPRH LMOD1 ARID1B USP49 F3 ADAMTS17 DEPTOR CDKN1A PPFIA4 ASH1L PLA2G4F ZNF568 TMPRSS11B SH3PXD2A DCN CRYBG2 ILF2 UBXN2A MTMR3 RAD21 MGST2 SLC35F5 LRP12 RELT RPE65 SIRAL2 SMC3 SCAP KLK13 FLRT2 DAAM2 COL1A1 YY1AP1 METTL24 SDHA KRCC1 CLIP4 RERE RAB3GAP1 WNK1 GARRE1 HIVEP1 MLPH PARK7 TCEA3 PLXNC1 LRRFIP1 CLOCK RNF169 LOXL2 ICA1 ZSWIM6 ZSWIM5 CC2D2B ACKR1 SMAGP EFNB1 ZNF257 GFOD2 LAMA3 SMG6 MYO5A GIMAP1-GIMAP5 PKM MAGT1 ZDHHC21 LRRC15 CARD8 PPP2R5C ELN ZFP64 PPP2R3A STAT4 ENO1 UPK1B NXN DENND2D RP1 EZR TYMP COBL OLFML2B FGD6 ZNG1A CHD9 DHRS3 PPP6R3 PCNX1 LRP11 IQGAP3 EIF4EBP1 COL5A1 KAZN SAMD3 CDC40 KRT10 TRMT2B ITGB4 MBTD1 FKBP8 MREG RUSC2 PDCD6IP MYH11 BNIPL KLK12 LYPLAL1 LY6E BCAT1 PSMB1 ST6GAL2 WDR70 AMZ1 SPIDR PIK3C3 COL4A6 TPT1 FCN1 NDRG1 ZNF529 EIF4ENIF1 MIMS1 SCIN MMP12 TG DSG1 STAMBPL1 KLF9 C3orf52 WDR41 SDHAF2 FBXO11 ZC3HC1 CD109 CRLF3 FBXW4 ACADM ZBTB7C ARHGAP26 TTBK2 SCMH1 OXNAD1 AURKB KPNB1 GPATCH2L UBA2 MIGA1 ELAVL3 GSDMC LRRC8D EPB41 FSTL3 AGO2 RNF121 BFAR PTGFRN GTPBP10 PUM2 APPBP2 GLRX3 NSMCE2 PPP1R3C CUX1 TMEM132A OPHN1 ZNF567 ARHGAP40 LDLR AKAP10 LGR4 TNS1 ATXN10 ATP2B4 MAPK7 CWH43 NCOR2 CCDC69 CELSR1 CDKN2A SLIT3 MAPK8IP2 LPIN1 ZNF483 POC1B ITGB3BP BLVRB GPX3 GABRQ KIF2C CORO7-PAM16 WDR1 UNC13B CLEC10A ITGA7 SPNS2 SMTN BNC1 SORBS2 ATP1B3 RSPO2 GOSR1 GAK SPEG C1GALT1 SLC39A14 PSMG3 H2AC25 SENP5 SLC7A8 NUDC HMBOX1 KLHL24 PARP4 MCM2 EPB41L1 PLEK2 NUDT1 MAPK8 NTAQ1 SMG1 RHCG CTCF ARRB1 HTRA3 GALNT6 ZNF644 EDEM2 CDIN1 QTMAN PTK7 TMEM108 RAP1B ABHD2 DDX17 ZNF208 CDH11 KDM5A LMBRD1 NBPF9 CTBP2 EDIL3 CYRIB SLC25A43 KRT79 TCF24 FEN1 GJB6 PRRG1 CCT5 WDR7 CTNNA1 RIMS2 CHPT1 ITGA6 TTN PALS1 MTUS1 SLC2A12 BHMT2 SPC24 FARP2 SLC12A8 ZHX2 GABRE PPP1R12B VWA5A EBNA1BP2 MED13L TSEN2 MCC TP63 SPSB4 PTBP3 GPD1L UBR5 TENM2 PPL PLD1 WWC3 SAMD4A CTNND1 DDX6 SPARC TNS2 PDE4D COL18A1 EIF3H MEMO1 RBPMS KLHL2 TIAM2 TK1 TGFBR1 DPH2 KANSL1L IGF2BP3 FCHSD2 ZMYND8 ABCA6 ATXN1 LDB2 CAPZA1 DSTN NBPF10 EVPL SNX12 SPPL2A AFF3 DHRS4L2 C5 ZNF862 SNTB1 MFHAS1 COL5A2 ADD3 RILPL1 ZNF394 HACE1 MINDY3 GLCCI1 PLEKHA7 ERBIN LCN2 TASOR HSDL2 PRELID2 FBXO9 CPQ LAPTM4B NPEPPS MTO1 LRBA MAPKAPK3 AQP3 THSD7B KLHDC10 ADAM12 CYP4F12 MTA3 ARHGAP23 ZNF292 WDFY1 HIBADH SLC6A8 EPN2 MCM4 FUT8 BRCA2 RAVER2 NCOA1 LAMC2 PLXNA1 DDB1 SPARCL1 ITGA3 POP7 VPS35L CFLAR PPWD1 MAPDA CALD1 MYBL2 DYM ENAH ELL2 CNOT1 NXPH4 GADD45GIP1 TNRC6B SNRK EEIG1 TLE3 UBN2 ADAM9 NIPAL2 INHBA CLN6 USP25 CHAC1 NMNAT3 COL4A1 PDS5A PRPSAP2 CTSC UBE2V2 ACVR2A ADAMTSL1 CD44 MAP3K5 SYNGR1 SERPINB2 YIF1B DMD ELMOD3 KAT2A LGALS3 GLG1 ZNF367 GPLD1 ARSD ESRP1 LTBP4 CBLC CARNMT1 MYO1B PPARD HSPD1 ESPL1 SEMA3F EHMT1 USP54 MAOA CTTN TPST1 POLI OTOP2 EPHA1 LRRC20 MTHFD2L SMAD5 EPS8L2 OPTN PPP2R2C KRT4 ITIH5 WNT7B FLG IL36A CDK4 PICALM S100A9 SH2D5 EHD2 STK17A ZNF536 ARMH3 DSC3 CLEC2D UBE4B B4GALT2 ZNF607 SLK DDI2 FABP5 ACAP2 RALBP1 ALDH1A2 SETBP1 CHRDL1 PSEN1 EXOC6 CRY1 PITX1 CDC20 SIM2 PDLIM2 SNX29 UBXN7 MMP16 BIRC2 EMP1 CHCHD6 TMTC2 ACP3 LRCH3 GLUL EVI5 MYLK OMA1 TRAPPC10 TPCN2 IQGAP1 CEACAM6 SEPSECS ARK2N COL11A1 POLD1 FAM120B IER5L EIF4B RAB23 OGDH LGALS1 MFN2 CPSF1 PMS1 DCLK2 TNIK PDE5A TRIP10 PIP4K2B DGKE TASOR2 ZNF276 NRG2 PGK1 PARD3 LMBR1L VANGL2 TMEM128 B3GNT6 LETMD1 NTN1 ZKSCAN1 SERPINE2 CHMP5 ASPH STXBP6 MACROH2A1 MCM5 NID1 GRIN2D TBC1D24 SPINK5 RBM47 MPP1 DCTN6 ITGAV XPNPEP3 UBE3A CHPF LRRC59 UIMC1 ST6GALNAC1 POF1B MRE11 TRAF5 AAGAB DHTKD1 FLCN KMT2C HERC1 SPPL3 DNAH17 DCAF13 NOC2L STAB1 ITGB5 EEF1B2 RAB6A SERPINB1 SLC6A2 MBOAT2 SLC60A2 CHD1L AMBRA1 FOXJ3 STX1A EXOC6B ADH7 GRHPR FARS2 TTLL5 CCT3 MICU3 NOP2 CARM1 EPS8L1 TSR3 FADS2 RNF222 MYO1F USP9Y KIF3B WDR82 PPP4R3A ASB2 TMLHE PGM5 SEPTIN14 SPDEF FAM135A KLHL7 KANK2 ARL8B BACE2 MTMR10 UNC45A CYP4F11 PIGR PTGR1 ARIH2 LARGE2
Column: 12943_2026_2691_MOESM1_ESM.xlsx-Table_S4-Unnamed_1

Paper: PMC13411977
